Source: Rummagene, which extracts columns of genes from supplementary tables. Genes are given as human symbols even where the study used another organism, and not in the table's order.

Genes (11): ARHGAP23, FASTKD5, HRAS, KNL1, NRM, PALM3, PRKAG3, SLC5A5, SYNE1, TTC19, ZNF536
Column: v1.xml-Table_2-Gene

Paper: PMC4681625
